Paper: PMC7498599 (part 5 of 24)
Source: Rummagene, which extracts columns of genes from supplementary tables. Genes are given as human symbols even where the study used another organism, and not in the table's order.

Column: 41467_2020_18508_MOESM11_ESM.xlsx-GV_RFX-Unnamed_2
Caption: they translocate into the nucleus at the early 1-cell stage in mice39 and the 4-to-**8**  Supplementary Data 8
Genes (1070): AAGAB, AASDH, AATF, ABCB8, ABCC1, ABHD16B, ABI2, ABITRAM, ACBD7, ACD, ACOT4, ACOT9, ACVR1B, ACVRL1, ADPGK, AGBL2, AGL, AGPAT5, AHCYL2, AK7, AKAP10, AKAP13, AKTIP, ALK, ALKBH5, ALLC, ALMS1, ALOX5, ALPG, ALPI, ALPL, ALPP, AMD1, AMPD2, ANAPC1, ANG, ANKEF1, ANKMY1, ANKRD29, ANKRD33B, ANKS3, ANOS1, ANP32A, ANP32D, ANXA6, AOAH, AP2S1, AP3D1, AP4M1, AP5Z1, APC2, APLP1, APLP2, APOBEC1, AQP6, ARFGAP1, ARL13B, ARL2BP, ARL4A, ARMC8, ARMCX2, ARMH1, ARPC5, ARRDC4, ART1, ART5, ASB16, ASB7, ATF4, ATG5, ATL2, ATOSA, ATP2B4, ATP6AP2, ATP6V1C2, ATP8A2, AURKAIP1, AXL, BCAT1, BEX4, BFAR, BLOC1S1, BLVRB, BOD1L1, BPGM, BPIFA2, BRAT1, BRCC3, BRI3, BRMS1, BRWD1, BST2, BTBD16, BTBD19, BTBD3, C11orf16, C11orf86, C14orf132, C16orf86, C17orf100, C19orf85, C22orf23, C2CD2, C2CD3, C2orf42, C2orf81, C5orf52, C6orf118, C8orf34, C8orf58, CA14, CA7, CAAP1, CACUL1, CACYBP, CADM1, CADPS, CALM2, CAMK1D, CAMK2A, CAMKMT, CARS1, CASP9, CASZ1, CATSPERD, CATSPERG, CATSPERQ, CBLL1, CBR1, CCDC102A, CCDC138, CCDC142, CCDC160, CCDC170, CCDC34, CCDC42, CCDC57, CCDC60, CCDC74A, CCDC74B, CCDC87, CCNG2, CCNO, CCS, CCT5, CD59, CDADC1, CDC14B, CDC14C, CDH20, CDH26, CDH7, CDK10, CDK17, CDK5R2, CDK9, CDKL3, CDKN2D, CDS2, CDYL, CEACAM18, CEBPB, CEBPZ, CELF6, CENPS, CEP120, CEP126, CEP128, CEP162, CEP170, CEP57L1, CEP85L, CERT1, CFAP119, CFAP157, CFAP206, CFAP20DC, CFAP210, CFAP276, CFAP298, CFAP300, CFAP36, CFAP418, CFAP52, CFAP68, CFAP70, CFAP90, CFAP91, CFAP96, CFAP97D1, CFI, CFL1, CGGBP1, CHD4, CHIC2, CHMP3, CHN1, CHRNA5, CHST2, CHST7, CIAO2B, CIMAP1B, CIMAP2, CIMAP3, CIMIP1, CINP, CLCN6, CLDN4, CLIP1, CMC4, CNPY1, COG7, COG8, COL6A2, COPS2, COPS8, COPZ2, COXFA4, CPEB1, CPLX4, CPPED1, CREBZF, CRNKL1, CSNK1D, CSNK1G1, CSPP1, CTRB1, CTRB2, CTSD, CXADR, CXorf38, CYB561, CYB561A3, CYB561D1, CYB5D1, CYTH2, CZIB, DAAM1, DAB2, DAB2IP, DCP1B, DDAH1, DDR1, DDX3X, DDX55, DEFB1, DENND1A, DENND4C, DEUP1, DHX40, DICER1, DIPK1A, DIPK2A, DIS3, DIS3L2, DLEU7, DMWD, DNAAF1, DNAAF8, DNAI4, DNAJA3, DNAJC1, DNAJC11, DNAJC15, DNAJC16, DNAJC18, DNAJC5G, DNAJC7, DNALI1, DNMBP, DNTTIP1, DOK5, DPCD, DPH3, DPP7, DPP8, DRC2, DRC3, DRC7, DRC8, DSTN, DTNBP1, DTWD1, DTX3, DUSP18, DYM, DYNC2I1, DYNC2LI1, DYNLRB2, DYNLT4, DYRK1A, DYRK2, DZIP1, E2F8, EEF1AKMT2, EEF2KMT, EFCAB12, EFCAB14, EFHD2, EFL1, EFTUD2, EIF1, EIF4E2, ELL2, ELL3, ELMO1, ELMOD1, ELP1, EMP1, ENDOV, ENKD1, ENO2, ENTPD7, ERICH2, ETFA, EXOC3, F2, F8A3, FADS2, FADS3, FAM120B, FAM135B, FAM149A, FAM167A, FAM193B, FAM86B1, FAM86B2, FAM89B, FANCB, FANCF, FARP1, FASTKD2, FBLL1, FBXL15, FBXO27, FBXO36, FBXO47, FBXW11, FBXW9, FDXACB1, FECH, FGFR2, FHAD1, FHIP1A, FIG4, FKRP, FLACC1, FLOT2, FMN1, FOXH1, FOXJ1, FOXK1, FPGT, FSAF1, FSIP1, FUNDC1, FUZ, FZD10, G3BP1, GAB1, GABPB1, GABRG1, GADL1, GALK2, GALNT10, GALNT16, GAPDH, GBP6, GCC2, GDAP1L1, GDF6, GIMAP1-GIMAP5, GIMAP5, GJB3, GK2, GLRA1, GLS2, GLT8D1, GLUL, GMCL1, GMCL2, GMPPB, GNAI2, GNAZ, GNG10, GNL2, GNPAT, GOLM2, GPATCH2, GRAMD2B, GREB1, GRIN2D, GRWD1, GSDMB, GSDMD, GTF2F1, GUCD1, GUCY1A1, H2BW1, H2BW2, HAPSTR1, HCAR1, HCN4, HDAC10, HEY2, HIC1, HIPK1, HIPK2, HMGXB4, HMX1, HNRNPA2B1, HPS3, HPS4, HRAS, HS3ST1, HSD11B1L, HSDL1, HSDL2, HSP90B1, HSPA12A, HSPA4L, HSPB6, HSPBAP1, HSPBP1, HYAL2, ICE1, IDH2, IDS, IFI27L2, IFNAR1, IFNAR2, IFNAR2-IL10RB, IFT122, IFT172, IFT27, IFT38, IFT46, IGBP1, IGBP1C, IHH, IL34, IL7, IP6K2, IPO11, IPO4, IQCH, IQSEC1, IQUB, IRAK2, IRX5, ISL1, ISM1, ITFG1, ITFG2, ITGB8, ITPRIPL2, IZUMO1, IZUMO4, JAK1, JAM3, JPH2, JUNB, KATNAL1, KATNB1, KCNA4, KCNA5, KCNAB3, KCNB1, KCNE5, KCNJ1, KCNJ3, KDM1A, KDM5A, KGD4, KIAA1549L, KIAA1671, KIF18B, KIF21B, KIF23, KIFBP, KIFC3, KLF4, KLHDC9, KLHL10, KLHL17, KMT5C, KPNA5, LACTBL1, LARS2, LCLAT1, LIN54, LINS1, LMBRD1, LMNTD2, LOC102724200, LOC102724428, LONP1, LONRF3, LPIN2, LRRC34, LRRC46, LRRC49, LRRC55, LRRC7, LRRC71, LRRC73, LRRIQ3, LRWD1, LSM10, LSM11, LY6G5C, LYSMD1, MAB21L1, MAFA, MAFG, MAP1A, MAP1B, MAP3K5, MAP6, MAPK15, MAPRE3, MAST3, MAST4, MATCAP2, MAU2, MB, MB21D2, MBD4, MCAT, MCM7, MCPH1, MDH1B, MEAF6, MEAK7, MED14, MED18, MED27, MED31, METTL17, MGAT2, MIB2, MICOS13, MICU3, MID1IP1, MIER1, MIPEP, MKRN3, MKS1, MLEC, MLKL, MMACHC, MMP15, MOB3A, MOK, MOSPD2, MOV10L1, MPC1, MPP3, MRPL10, MRPL20, MRPL28, MRPL44, MRPL58, MRPS21, MS4A10, MTCP1, MTDH, MTHFR, MTMR11, MTX1, MUS81, MYADM, MYBPC2, MYCBP, MYG1, NAA25, NAA38, NAALAD2, NACAD, NAGS, NARS1, NARS2, NBAS, NCF2, NCOA4, NCOA5, NCOR2, NDRG2, NDST3, NDUFAF6, NDUFAF7, NEGR1, NEIL2, NEK4, NEK6, NELFCD, NELFE, NEO1, NEURL1, NEURL1B, NFKBIB, NFKBIL1, NFYC, NGEF, NHSL3, NICOL1, NIM1K, NINJ1, NIP7, NKIRAS2, NKTR, NOC2L, NOL6, NOVA1, NPHP3, NPY, NPY5R, NR1H2, NR3C2, NR4A3, NRSN2, NT5C3B, NTM, NUDC, NUDT12, NUP107, NWD2, OCRL, ODAD3, ODF2, OLR1, ONECUT1, OPA3, OPCML, OPRD1, OR2S2, ORC6, OSGIN2, OVCA2, PABPC4, PACSIN1, PAICS, PALS2, PAN3, PANX1, PAPOLA, PAPSS1, PARD6A, PARVB, PBX3, PBXIP1, PCSK1N, PCSK4, PCYT1A, PDCD6, PDCL2, PDE11A, PDS5B, PDZD8, PEG3, PELI1, PELI2, PER1, PEX14, PFKFB2, PGS1, PHACTR3, PHC3, PHKB, PHOSPHO2, PHYHD1, PIBF1, PINLYP, PINX1, PITPNA, PITPNM2, PLA2G2D, PLAGL2, PLCL2, PLD3, PLEC, PLEKHA6, PLEKHB1, PLEKHB2, PLEKHS1, PLIN5, PLPBP, PLS3, PLSCR3, PLTP, PNMA1, PNMA8A, PNP, POFUT1, POLDIP3, POLK, POLL, POLR2F, POLR2I, POLR3A, POLR3H, POLRMT, PPAN, PPAN-P2RY11, PPFIBP2, PPID, PPIH, PPIL6, PPM1E, PPM1G, PPME1, PPP1R21, PPP1R3B, PPP5C, PPP6R3, PPT2, PRDX5, PRDX6, PREPL, PRIM2, PRKAA1, PRKAR1A, PRKCG, PRKCH, PRKCSH, PRMT3, PRMT7, PROSER3, PRPF40B, PRR36, PRR5, PRRG4, PRRT1, PRRT1B, PSD, PSEN2, PSPC1, PTBP1, PTGES2, PTGES3L, PTH2R, PTPN1, PVRIG, QPCT, QPCTL, QSOX2, QTRT1, RAB28, RAB3IP, RAB40C, RAB4A, RAD50, RALGAPA1, RAP2A, RARB, RBFA, RBM23, RBM24, RBPMS2, RCN2, REC114, REEP6, REPIN1, REV3L, RFC2, RFX2, RGS7BP, RHBDD2, RHBDL3, RHPN1, RIBC2, RIC8B, RILPL2, RIOX1, RLBP1, RLF, RMDN1, RND2, RNF103-CHMP3, RNF111, RNF126, RNF138, RNF181, RNF2, RNF25, RNF40, RNF6, ROPN1, ROPN1B, RPF1, RPL32, RPL36A, RPN1, RPS24, RPS6KA2, RPS6KB2, RRAD, RRP12, RSPH1, RSPH14, RSPH3, RSPH4A, RSPH9, RTL5, RTN1, RTP2, RTP5, RUNDC1, RUVBL1, SALL2, SAMD15, SAMHD1, SAMM50, SAXO2, SBK2, SBNO2, SCAMP1, SCCPDH, SCP2, SDC2, SDCCAG8, SDE2, SEC13, SEC14L4, SEC61A2, SEMA3D, SEMA4G, SENP6, SEPTIN8, SESN1, SEZ6, SF1, SFRP4, SFTPD, SFXN1, SGCA, SH3GL3, SH3KBP1, SHANK3, SHLD3, SIAE, SIK1, SIK2, SIK3, SIRT2, SIRT4, SIRT6, SIX1, SIX3, SIX6, SKIC2, SKP1, SKP2, SLC15A3, SLC17A5, SLC17A7, SLC17A8, SLC1A2, SLC25A25, SLC25A3, SLC25A53, SLC2A12, SLC43A2, SLC44A2, SLC49A4, SLC4A8, SLC60A2, SLC6A8, SLC7A6OS, SLC8B1, SMC1B, SMCR8, SMG7, SMO, SMPD2, SNCAIP, SNIP1, SNRPD3, SNTN, SNX13, SNX25, SOWAHB, SOX6, SPA17, SPATA13, SPATA17, SPATA18, SPATA24, SPATS2L, SPC24, SPEF2, SPIRE2, SPMAP2L, SPMIP3, SPNS3, SPTBN1, SPTBN4, SRD5A3, SREK1, SRFBP1, SRP9, SRRD, SRSF7, SSB, SSBP2, SSH2, ST14, STAM2, STIP1, STK10, STK11IP, STK36, STMND1, STOML2, STOX2, STPG2, STRN4, STX8, SUGP1, SWSAP1, SYBU, SYS1, SYT13, SYT4, SYT6, TAF1B, TAF3, TASP1, TAX1BP1, TBCB, TBK1, TBPL1, TCEANC2, TCF3, TCN1, TCTN3, TEKT1, TERB2, TEX26, TEX264, THAP10, THBS3, THEM6, TLN2, TM9SF1, TMED10, TMED2, TMED8, TMEM132E, TMEM138, TMEM190, TMEM238, TMEM254, TMEM35A, TMEM50A, TMEM59, TMEM63C, TMEM64, TMEM8B, TMX1, TNKS, TNS2, TOB1, TOLLIP, TOM1L2, TOMM20L, TOP3A, TOR1AIP1, TOR3A, TPGS1, TPM3, TPRG1L, TRAPPC10, TRAPPC13, TRAPPC6B, TRERF1, TRIM23, TRIM39, TRIR, TRIT1, TRMT112, TSC22D2, TSC22D3, TSEN2, TSGA10, TSLP, TSPOAP1, TSPYL1, TSPYL5, TTC23L, TTC24, TTC8, TTI2, TTLL4, TTLL8, TUB, TUBB4B, TUBE1, TWF1, TXNDC17, UBAC2, UBE2D4, UBE2K, UBE4B, UBL3, UBXN2B, UBXN6, UNC5CL, USH2A, USP30, UTP23, UVRAG, VANGL2, VAT1, VCAN, VPS25, VPS35, VWA5B2, WAC, WDR13, WDR17, WDR54, WDR6, WDR7, WDR72, WFDC3, WSB1, XKRX, XRCC1, YBX2, YEATS4, YLPM1, YOD1, YPEL4, YWHAE, YWHAQ, YWHAZ, ZBTB1, ZBTB16, ZBTB18, ZBTB25, ZBTB45, ZC2HC1A, ZCCHC3, ZCCHC4, ZDHHC1, ZDHHC22, ZDHHC23, ZEB1, ZER1, ZFP36, ZFP36L2, ZMAT2, ZMYM6, ZNF132, ZNF180, ZNF207, ZNF287, ZNF304, ZNF446, ZNF475, ZNF599, ZNF654, ZNF768, ZNF784, ZNF835, ZPR1, ZSWIM1, ZSWIM2, ZUP1

Column: 41467_2020_18508_MOESM11_ESM.xlsx-GV_RFX-Unnamed_3
Caption: they translocate into the nucleus at the early 1-cell stage in mice39 and the 4-to-**8**  Supplementary Data 8
Genes (1069): AAGAB, AASDH, AATF, ABCB8, ABCC1, ABHD16B, ABI2, ABITRAM, ACBD7, ACD, ACOT4, ACOT9, ACVR1B, ACVRL1, ADPGK, AGBL2, AGL, AGPAT5, AHCYL2, AK7, AKAP10, AKAP13, AKTIP, ALK, ALKBH5, ALLC, ALMS1, ALOX5, ALPG, ALPI, ALPL, ALPP, AMD1, AMPD2, ANAPC1, ANG, ANKEF1, ANKMY1, ANKRD29, ANKRD33B, ANKS3, ANOS1, ANP32A, ANP32D, ANXA6, AOAH, AP2S1, AP3D1, AP4M1, AP5Z1, APC2, APLP1, APLP2, APOBEC1, AQP6, ARFGAP1, ARL13B, ARL2BP, ARL4A, ARMC8, ARMCX2, ARMH1, ARPC5, ARRDC4, ART1, ART5, ASB16, ASB7, ATF4, ATG5, ATL2, ATOSA, ATP2B4, ATP6AP2, ATP6V1C2, ATP8A2, AURKAIP1, AXL, BCAT1, BEX4, BFAR, BLOC1S1, BLVRB, BOD1L1, BPGM, BPIFA2, BRAT1, BRCC3, BRI3, BRMS1, BRWD1, BST2, BTBD16, BTBD19, BTBD3, C11orf16, C11orf86, C14orf132, C16orf86, C17orf100, C19orf85, C22orf23, C2CD2, C2CD3, C2orf42, C2orf81, C5orf52, C6orf118, C8orf34, C8orf58, CA14, CA7, CAAP1, CACUL1, CACYBP, CADM1, CADPS, CALM2, CAMK1D, CAMK2A, CAMKMT, CARS1, CASP9, CASZ1, CATSPERD, CATSPERG, CATSPERQ, CBLL1, CBR1, CCDC102A, CCDC138, CCDC142, CCDC160, CCDC170, CCDC34, CCDC42, CCDC57, CCDC60, CCDC74A, CCDC74B, CCDC87, CCNG2, CCNO, CCS, CCT5, CD59, CDADC1, CDC14B, CDC14C, CDH20, CDH26, CDH7, CDK10, CDK17, CDK5R2, CDK9, CDKL3, CDKN2D, CDS2, CDYL, CEACAM18, CEBPB, CEBPZ, CELF6, CENPS, CEP120, CEP126, CEP128, CEP162, CEP170, CEP57L1, CEP85L, CERT1, CFAP119, CFAP157, CFAP206, CFAP20DC, CFAP210, CFAP276, CFAP298, CFAP300, CFAP36, CFAP418, CFAP52, CFAP68, CFAP70, CFAP90, CFAP91, CFAP96, CFAP97D1, CFI, CFL1, CGGBP1, CHD4, CHIC2, CHMP3, CHN1, CHRNA5, CHST2, CHST7, CIAO2B, CIMAP1B, CIMAP2, CIMAP3, CIMIP1, CINP, CLCN6, CLDN4, CLIP1, CMC4, CNPY1, COG7, COG8, COL6A2, COPS2, COPS8, COPZ2, COXFA4, CPEB1, CPLX4, CPPED1, CREBZF, CRNKL1, CSNK1D, CSNK1G1, CSPP1, CTRB1, CTRB2, CTSD, CXADR, CXorf38, CYB561, CYB561A3, CYB561D1, CYB5D1, CYTH2, CZIB, DAAM1, DAB2, DAB2IP, DCP1B, DDAH1, DDR1, DDX3X, DDX55, DEFB1, DENND1A, DENND4C, DEUP1, DHX40, DICER1, DIPK1A, DIPK2A, DIS3, DIS3L2, DLEU7, DMWD, DNAAF1, DNAAF8, DNAI4, DNAJA3, DNAJC1, DNAJC11, DNAJC15, DNAJC16, DNAJC18, DNAJC5G, DNAJC7, DNALI1, DNMBP, DNTTIP1, DOK5, DPCD, DPH3, DPP7, DPP8, DRC2, DRC3, DRC7, DRC8, DSTN, DTNBP1, DTWD1, DTX3, DUSP18, DYM, DYNC2I1, DYNC2LI1, DYNLRB2, DYNLT4, DYRK1A, DYRK2, DZIP1, E2F8, EEF1AKMT2, EEF2KMT, EFCAB12, EFCAB14, EFHD2, EFL1, EFTUD2, EIF1, EIF4E2, ELL2, ELL3, ELMO1, ELMOD1, ELP1, EMP1, ENDOV, ENKD1, ENO2, ENTPD7, ERICH2, ETFA, EXOC3, F2, F8A1, F8A2, F8A3, FADS2, FADS3, FAM120B, FAM135B, FAM149A, FAM167A, FAM193B, FAM86B1, FAM86B2, FAM89B, FANCB, FANCF, FARP1, FASTKD2, FBLL1, FBXL15, FBXO27, FBXO36, FBXO47, FBXW11, FBXW9, FDXACB1, FECH, FGFR2, FHAD1, FHIP1A, FIG4, FKRP, FLACC1, FLOT2, FMN1, FOXH1, FOXJ1, FOXK1, FPGT, FSAF1, FSIP1, FUNDC1, FUZ, FZD10, G3BP1, GAB1, GABPB1, GABRG1, GADL1, GALK2, GALNT10, GALNT16, GAPDH, GBP6, GCC2, GDAP1L1, GDF6, GIMAP1-GIMAP5, GIMAP5, GJB3, GK2, GLRA1, GLS2, GLT8D1, GLUL, GMCL1, GMCL2, GMPPB, GNAI2, GNAZ, GNG10, GNL2, GNPAT, GOLM2, GPATCH2, GRAMD2B, GREB1, GRIN2D, GRWD1, GSDMB, GSDMD, GTF2F1, GUCD1, GUCY1A1, H2BW1, H2BW2, HAPSTR1, HCAR1, HCN4, HDAC10, HEY2, HIC1, HIPK1, HIPK2, HMGXB4, HMX1, HNRNPA2B1, HPS3, HPS4, HRAS, HS3ST1, HSD11B1L, HSDL1, HSDL2, HSP90B1, HSPA12A, HSPA4L, HSPB6, HSPBAP1, HSPBP1, HYAL2, ICE1, IDH2, IDS, IFI27L2, IFNAR1, IFNAR2, IFT122, IFT172, IFT27, IFT38, IFT46, IGBP1, IHH, IL34, IL7, IP6K2, IPO11, IPO4, IQCH, IQSEC1, IQUB, IRAK2, IRX5, ISL1, ISM1, ITFG1, ITFG2, ITGB8, ITPRIPL2, IZUMO1, IZUMO4, JAK1, JAM3, JPH2, JUNB, KATNAL1, KATNB1, KCNA4, KCNA5, KCNAB3, KCNB1, KCNE5, KCNJ1, KCNJ3, KDM1A, KDM5A, KGD4, KIAA1549L, KIAA1671, KIF18B, KIF21B, KIF23, KIFBP, KIFC3, KLF4, KLHDC9, KLHL10, KLHL17, KLHL23, KMT5C, KPNA5, LACTBL1, LARS2, LCLAT1, LIN54, LINS1, LMBRD1, LMNTD2, LONP1, LONRF3, LPIN2, LRRC34, LRRC46, LRRC49, LRRC55, LRRC7, LRRC71, LRRC73, LRRIQ3, LRWD1, LSM10, LSM11, LY6G5C, LYSMD1, MAB21L1, MAFA, MAFG, MAP1A, MAP1B, MAP3K5, MAP6, MAPK15, MAPRE3, MAST3, MAST4, MATCAP2, MAU2, MB, MB21D2, MBD4, MCAT, MCM7, MCPH1, MDH1B, MEAF6, MEAK7, MED14, MED18, MED27, MED31, METTL17, MGAT2, MIB2, MICOS13, MICU3, MID1IP1, MIER1, MIPEP, MKRN3, MKS1, MLEC, MLKL, MMACHC, MMP15, MOB3A, MOK, MOSPD2, MOV10L1, MPC1, MPP3, MRPL10, MRPL20, MRPL28, MRPL44, MRPL58, MRPS21, MS4A10, MTCP1, MTDH, MTHFR, MTMR11, MTX1, MUS81, MYADM, MYBPC2, MYCBP, MYG1, NAA25, NAA38, NAALAD2, NACAD, NAGS, NARS1, NARS2, NBAS, NCF2, NCOA4, NCOA5, NCOR2, NDRG2, NDST3, NDUFAF6, NDUFAF7, NEGR1, NEIL2, NEK4, NEK6, NELFCD, NELFE, NEO1, NEURL1, NEURL1B, NFKBIB, NFKBIL1, NFYC, NGEF, NHSL3, NICOL1, NIM1K, NINJ1, NIP7, NKIRAS2, NKTR, NOC2L, NOL6, NOVA1, NPHP3, NPY, NPY5R, NR1H2, NR3C2, NR4A3, NRSN2, NT5C3B, NTM, NUDC, NUDT12, NUP107, NWD2, OCRL, ODAD3, ODF2, OLR1, ONECUT1, OPA3, OPCML, OPRD1, OR2S2, ORC6, OSGIN2, OVCA2, PABPC4, PACSIN1, PAICS, PAK6, PAN3, PANX1, PAPOLA, PAPSS1, PARD6A, PARVB, PBX3, PBXIP1, PCSK1N, PCSK4, PCYT1A, PDCD6, PDCL2, PDE11A, PDS5B, PDZD8, PEG3, PELI1, PELI2, PER1, PEX14, PFKFB2, PGS1, PHACTR3, PHC3, PHKB, PHOSPHO2, PHYHD1, PIBF1, PINLYP, PINX1, PITPNA, PITPNM2, PLA2G2D, PLAGL2, PLCL2, PLD3, PLEC, PLEKHA6, PLEKHB1, PLEKHB2, PLEKHS1, PLIN5, PLPBP, PLS3, PLSCR3, PLTP, PNMA1, PNMA8A, PNP, POFUT1, POLDIP3, POLK, POLL, POLR2F, POLR2I, POLR3A, POLR3H, POLRMT, PPAN, PPAN-P2RY11, PPFIBP2, PPID, PPIH, PPIL6, PPM1E, PPM1G, PPME1, PPP1R21, PPP1R3B, PPP5C, PPP6R3, PPT2, PRDX5, PRDX6, PREPL, PRIM2, PRKAA1, PRKAR1A, PRKCG, PRKCH, PRKCSH, PRMT3, PRMT7, PROSER3, PRPF40B, PRR36, PRR5, PRRG4, PRRT1, PRRT1B, PSD, PSEN2, PSPC1, PTBP1, PTGES2, PTGES3L, PTH2R, PTPN1, PVRIG, QPCT, QPCTL, QSOX2, QTRT1, RAB28, RAB3IP, RAB40C, RAB4A, RAD50, RALGAPA1, RAP2A, RARB, RBFA, RBM23, RBM24, RBPMS2, RCN2, REC114, REEP6, REPIN1, REV3L, RFC2, RFX2, RGS7BP, RHBDD2, RHBDL3, RHPN1, RIBC2, RIC8B, RILPL2, RIOX1, RLBP1, RLF, RMDN1, RND2, RNF103-CHMP3, RNF111, RNF126, RNF138, RNF181, RNF2, RNF25, RNF40, RNF6, ROPN1, ROPN1B, RPF1, RPL32, RPL36A, RPN1, RPS24, RPS6KA2, RPS6KB2, RRAD, RRP12, RSPH1, RSPH14, RSPH3, RSPH4A, RSPH9, RTL5, RTN1, RTP2, RTP5, RUNDC1, RUVBL1, SALL2, SAMD15, SAMHD1, SAMM50, SAXO2, SBK2, SBNO2, SCAMP1, SCCPDH, SCNM1, SCP2, SDC2, SDCCAG8, SDE2, SEC13, SEC14L4, SEC61A2, SEMA3D, SEMA4G, SENP6, SEPTIN8, SESN1, SEZ6, SF1, SFRP4, SFTPD, SFXN1, SGCA, SH3GL3, SH3KBP1, SHANK3, SHLD3, SIAE, SIK1, SIK2, SIK3, SIRT2, SIRT4, SIRT6, SIX1, SIX3, SIX6, SKIC2, SKP1, SKP2, SLC15A3, SLC17A5, SLC17A7, SLC17A8, SLC1A2, SLC25A25, SLC25A3, SLC25A53, SLC2A12, SLC43A2, SLC44A2, SLC49A4, SLC4A8, SLC60A2, SLC6A8, SLC7A6OS, SLC8B1, SMC1B, SMCR8, SMG7, SMO, SMPD2, SNCAIP, SNIP1, SNRPD3, SNTN, SNX13, SNX25, SOWAHB, SOX6, SPA17, SPATA13, SPATA17, SPATA18, SPATA24, SPATS2L, SPC24, SPEF2, SPIRE2, SPMAP2L, SPMIP3, SPNS3, SPTBN1, SPTBN4, SRD5A3, SREK1, SRFBP1, SRP9, SRRD, SRSF7, SSB, SSBP2, SSH2, ST14, STAM2, STIP1, STK10, STK11IP, STK36, STMND1, STOML2, STOX2, STPG2, STRN4, STX8, SUGP1, SWSAP1, SYBU, SYS1, SYT13, SYT4, SYT6, TAF1B, TAF3, TASP1, TAX1BP1, TBCB, TBK1, TBPL1, TCEANC2, TCF3, TCN1, TCTN3, TEKT1, TERB2, TEX26, TEX264, THAP10, THBS3, THEM6, TLN2, TM9SF1, TMED10, TMED2, TMED8, TMEM132E, TMEM138, TMEM190, TMEM238, TMEM254, TMEM35A, TMEM50A, TMEM59, TMEM63C, TMEM64, TMEM8B, TMX1, TNKS, TNS2, TOB1, TOLLIP, TOM1L2, TOMM20L, TOP3A, TOR1AIP1, TOR3A, TPGS1, TPM3, TPRG1L, TRAPPC10, TRAPPC13, TRAPPC6B, TRERF1, TRIM23, TRIM39, TRIR, TRIT1, TRMT112, TSC22D2, TSC22D3, TSEN2, TSGA10, TSLP, TSPOAP1, TSPYL1, TSPYL5, TTC23L, TTC24, TTC8, TTI2, TTLL4, TTLL8, TUB, TUBB4B, TUBE1, TWF1, TXNDC17, UBAC2, UBE2D4, UBE2K, UBE4B, UBL3, UBXN2B, UBXN6, UNC5CL, USH2A, USP30, UTP23, UVRAG, VANGL2, VAT1, VCAN, VPS25, VPS35, VWA5B2, WAC, WDR13, WDR17, WDR54, WDR6, WDR7, WDR72, WFDC3, WSB1, XKRX, XRCC1, YBX2, YEATS4, YLPM1, YOD1, YPEL4, YWHAE, YWHAQ, YWHAZ, ZBTB1, ZBTB16, ZBTB18, ZBTB25, ZBTB45, ZC2HC1A, ZCCHC3, ZCCHC4, ZDHHC1, ZDHHC22, ZDHHC23, ZEB1, ZER1, ZFP36, ZFP36L2, ZMAT2, ZMYM6, ZNF132, ZNF180, ZNF207, ZNF287, ZNF304, ZNF446, ZNF599, ZNF654, ZNF768, ZNF784, ZNF835, ZPR1, ZSWIM1, ZSWIM2, ZUP1

Column: 41467_2020_18508_MOESM11_ESM.xlsx-2cell_CTCF-Unnamed_1
Caption: they translocate into the nucleus at the early 1-cell stage in mice39 and the 4-to-**8**  Supplementary Data 8
Genes (268): ABCD3, ABCG4, ABL1, ABRAXAS1, ABTB3, ACBD6, ACSL3, AFG1L, AFG2B, AGO1, AGRN, ANGPTL6, ANKRD46, ANKRD50, AP4B1, APIP, APOO, APPL2, ARF6, ARHGEF12, ARID4B, ARIH1, ARL4A, ARL6IP1, ARMH4, ATMIN, ATOSA, ATP5MC1, BABAM2, BAMBI, C2CD5, CAPN2, CCDC126, CCDC138, CCDC83, CCT6A, CD164, CD244, CD46, CDC14B, CDC37, CEP126, CFAP20, CFL1, CHD1L, CLDN1, CLIP4, CNNM3, CNOT7, CNPY1, CNTN3, COX14, CPEB3, CPOX, CRISP2, CRKL, CRY1, CRYBG1, CTCFL, DNAH9, DNAJB9, DOP1A, DTWD1, DTWD2, DYNC2I1, EEF1E1, EFCAB12, EFNB2, EHBP1, EIF2B2, ESM1, FAM237B, FAR1, FBRS, FBXO34, FBXO43, FGF12, FGF5, FNBP4, FNTB, FOXA2, FOXRED1, FRG1, FRMD5, G3BP1, GARS1, GAS2L3, GBE1, GEMIN5, GGPS1, GINM1, GLDC, GSTCD, HERPUD2, HOOK2, HS3ST2, HSF2BP, ID1, ING4, INTS12, IQCK, IZUMO4, KCNH1, KCNMB3, KCTD8, KGD4, KIAA1671, KIF20B, KLF16, KLHL15, KLHL2, KNOP1, KRTCAP3, LCA5, LCLAT1, LINGO1, LIPA, LIPT1, LSG1, LSM11, MAP2K1, MARCHF5, MARCHF7, MAT2A, MATCAP1, MCPH1, MICU3, MOB3B, MRPL38, MRPS24, MTMR3, MTMR9, MTRES1, MUS81, MUTYH, MXD1, NCBP1, NCBP3, NDUFAF4, NEK8, NELL2, NEO1, NETO2, NFE2, NIPBL, NKX2-5, NOM1, NR6A1, NUCKS1, OGDH, P3H1, PAICS, PAPOLG, PCBP2, PCSK2, PDE4A, PDHX, PDS5A, PHLDA1, PHTF1, PIGC, PKN3, PLA2G5, PLCL2, PLEKHO1, PLOD2, PLPP1, POLD2, PPAN, PPAT, PPP1R3B, PPP4R3B, PPTC7, PRKAA2, PRKAG2, PRR14L, PRR15, PSMD6, PTBP1, R3HDML, RAB3A, RAD52, RAF1, RALA, RARRES1, RASSF9, RBBP6, RDM1, REPS1, RETREG3, RFC4, RHPN1, RIPPLY2, RMI1, RNF139, RNF14, RP9, RPIA, RPL5, RPS4X, RRP1B, SAP30L, SCAI, SCNN1G, SEL1L, SETX, SH3GLB1, SHKBP1, SIMC1, SLC25A38, SLC71A1, SLC7A7, SNX19, SNX3, SOWAHA, SPAG4, SPATA18, SPATA24, SPATA2L, SPTY2D1, SRP14, SRPRA, ST13, STK31, STOM, STXBP3, SUOX, SYBU, TARS3, TCAF1, TCF7L1, TEX30, THAP5, TLCD1, TMA16, TMEM170A, TMEM208, TMEM44, TMPO, TNIP2, TOM1L1, TRMO, TRPA1, TRPC4AP, TSHR, TSTD2, TUBG1, TUSC1, TYSND1, UACA, UAP1, USP32, VIPAS39, VPS37A, VSX2, WDFY2, WDR26, XBP1, XPNPEP3, XPO1, YARS1, YWHAQ, ZDHHC9, ZNF292, ZNF3, ZNF335, ZNF786, ZNRF2

Column: 41467_2020_18508_MOESM11_ESM.xlsx-2cell_CTCF-Unnamed_2
Caption: they translocate into the nucleus at the early 1-cell stage in mice39 and the 4-to-**8**  Supplementary Data 8
Genes (274): ABCD3, ABCG4, ABL1, ABRAXAS1, ABTB3, ACBD6, ACSL3, AFG1L, AFG2B, AGO1, AGRN, ANGPTL6, ANKRD46, ANKRD50, AP4B1, APIP, APOO, APPL2, ARF6, ARHGEF12, ARID4B, ARIH1, ARL4A, ARMH4, ATMIN, ATOSA, BABAM2, BAMBI, C15orf40, C1orf50, C2CD5, CAPN2, CCDC126, CCDC138, CCDC83, CCT6A, CD164, CD244, CD46, CDC14B, CDC14C, CDC37, CEP126, CFAP20, CFL1, CHD1L, CHURC1-FNTB, CLDN1, CLIP4, CNNM3, CNOT7, CNPY1, CNTN3, COX14, CPEB3, CPOX, CRISP2, CRKL, CRY1, CRYBG1, CST9L, CTCFL, CXorf58, DNAH9, DNAJB9, DOP1A, DTWD1, DTWD2, DYNC2I1, EEF1E1, EFCAB12, EFNB2, EHBP1, EIF2B2, ERH, ESM1, FAM237B, FAR1, FBRS, FBXO34, FBXO43, FGF5, FNBP4, FNTB, FOXA2, FOXRED1, FRMD5, G3BP1, GARS1, GAS2L3, GBE1, GEMIN5, GGPS1, GINM1, GSTCD, HERPUD2, HOOK2, HS3ST2, HSF2BP, ID1, ING4, INTS12, IQCK, IZUMO4, KCNMB3, KCTD8, KGD4, KIAA1671, KIF20B, KLF16, KLHL15, KLHL2, KNOP1, KRTCAP3, LCA5, LCLAT1, LINGO1, LIPA, LIPT1, LOC102724428, LSG1, LSM11, MAP2K1, MARCHF5, MARCHF7, MAT2A, MATCAP1, MCPH1, MICU3, MOB3B, MRPL38, MRPS24, MTMR3, MTRES1, MUS81, MUTYH, MXD1, NCBP1, NCBP3, NDUFAF4, NEK8, NELL2, NEO1, NETO2, NFE2, NIPBL, NKX2-5, NOM1, NR6A1, NUCKS1, OGDH, P3H1, PAICS, PAIP1, PAPOLG, PCBP2, PCSK2, PDE4A, PDHX, PDS5A, PER3, PHLDA1, PHTF1, PIGC, PKN3, PLA2G5, PLCL2, PLEKHO1, PLOD2, PLPP1, POLD2, PPAN, PPAN-P2RY11, PPAT, PPP1R3B, PPP4R3B, PPTC7, PRKAA2, PRKAG2, PRR14L, PRR15, PSMD6, PTBP1, R3HDML, RAB3A, RAD52, RAF1, RALA, RARRES1, RASSF9, RBBP6, RDM1, REPS1, RETREG3, RFC4, RHPN1, RIPPLY2, RMI1, RNF139, RNF14, RPIA, RPS4X, RRP1B, SAP30L, SARNP, SCAI, SCNN1G, SEL1L, SETX, SH3GLB1, SHKBP1, SIK1, SIMC1, SLC25A38, SLC71A1, SLC7A7, SNX19, SNX3, SPAG1, SPAG4, SPATA18, SPATA24, SPATA2L, SPTY2D1, SRP14, SRPRA, ST13, STK31, STOM, STXBP3, SUOX, SYBU, TARS3, TATDN2, TCAF1, TCF7L1, TEX19, TEX30, THAP5, TLCD1, TMA16, TMEM208, TMEM44, TMPO, TOM1L1, TRMO, TRPA1, TRPC4AP, TSHR, TSTD2, TUBG1, TUSC1, TYSND1, UACA, UAP1, USP32, USP6, VIPAS39, VPS37A, VSX2, WDFY2, WDR26, XBP1, XPNPEP3, XPO1, YARS1, YWHAQ, ZDHHC9, ZNF292, ZNF3, ZNF335, ZNF786, ZNF835, ZNRF2

Column: 41467_2020_18508_MOESM11_ESM.xlsx-2cell_CTCF-Unnamed_3
Caption: they translocate into the nucleus at the early 1-cell stage in mice39 and the 4-to-**8**  Supplementary Data 8
Genes (273): ABCD3, ABCG4, ABL1, ABRAXAS1, ABTB3, ACBD6, ACSL3, AFG1L, AFG2B, AGO1, AGRN, ANGPTL6, ANKRD46, ANKRD50, AP4B1, APIP, APOO, APPL2, ARF6, ARHGEF12, ARID4B, ARIH1, ARL4A, ARMH4, ATMIN, ATOSA, BABAM2, BAMBI, C15orf40, C1orf50, C2CD5, CAPN2, CCDC126, CCDC138, CCDC83, CCT6A, CD164, CD244, CD46, CDC14B, CDC14C, CDC37, CEP126, CFAP20, CFL1, CHD1L, CHURC1-FNTB, CLDN1, CLIP4, CNNM3, CNOT7, CNPY1, CNTN3, COX14, CPEB3, CPOX, CRISP2, CRKL, CRY1, CRYBG1, CST9L, CTCFL, CXorf58, DNAH9, DNAJB9, DOP1A, DTWD1, DTWD2, DYNC2I1, EEF1E1, EFCAB12, EFNB2, EHBP1, EIF2B2, ERH, ESM1, FAM237B, FAR1, FBRS, FBXO34, FBXO43, FGF5, FNBP4, FNTB, FOXA2, FOXRED1, FRMD5, G3BP1, GARS1, GAS2L3, GBE1, GEMIN5, GGPS1, GINM1, GSTCD, HERPUD2, HOOK2, HS3ST2, HSF2BP, ID1, ING4, INTS12, IQCK, IZUMO4, KCNMB3, KCTD8, KGD4, KIAA1671, KIF20B, KLF16, KLHL15, KLHL2, KNOP1, KRTCAP3, LCA5, LCLAT1, LINGO1, LIPA, LIPT1, LSG1, LSM11, MAP2K1, MARCHF5, MARCHF7, MAT2A, MATCAP1, MCPH1, MICU3, MOB3B, MRPL38, MRPS24, MTMR3, MTRES1, MUS81, MUTYH, MXD1, NCBP1, NCBP3, NDUFAF4, NEK8, NELL2, NEO1, NETO2, NFE2, NIPBL, NKX2-5, NOM1, NR6A1, NUCKS1, OGDH, P3H1, PAICS, PAIP1, PAPOLG, PCBP2, PCSK2, PDE4A, PDHX, PDS5A, PER3, PHLDA1, PHTF1, PIGC, PKN3, PLA2G5, PLCL2, PLEKHO1, PLOD2, PLPP1, POLD2, PPAN, PPAN-P2RY11, PPAT, PPP1R3B, PPP4R3B, PPTC7, PRKAA2, PRKAG2, PRR14L, PRR15, PSMD6, PTBP1, R3HDML, RAB3A, RAD52, RAF1, RALA, RARRES1, RASSF9, RBBP6, RDM1, REPS1, RETREG3, RFC4, RHPN1, RIPPLY2, RMI1, RNF139, RNF14, RPIA, RPS4X, RRP1B, SAP30L, SARNP, SCAI, SCNN1G, SEL1L, SETX, SH3GLB1, SHKBP1, SIK1, SIMC1, SLC25A38, SLC71A1, SLC7A7, SNX19, SNX3, SPAG1, SPAG4, SPATA18, SPATA24, SPATA2L, SPTY2D1, SRP14, SRPRA, ST13, STK31, STOM, STXBP3, SUOX, SYBU, TARS3, TATDN2, TCAF1, TCF7L1, TEX19, TEX30, THAP5, TLCD1, TMA16, TMEM208, TMEM44, TMPO, TOM1L1, TRMO, TRPA1, TRPC4AP, TSHR, TSTD2, TUBG1, TUSC1, TYSND1, UACA, UAP1, USP32, USP6, VIPAS39, VPS37A, VSX2, WDFY2, WDR26, XBP1, XPNPEP3, XPO1, YARS1, YWHAQ, ZDHHC9, ZNF292, ZNF3, ZNF335, ZNF786, ZNF835, ZNRF2
